Paper: PMC9886283 (part 179 of 238)
Gene lists read by software from the paper's tables and supplementary files (Rummagene). Names were converted to human gene symbols, whatever the organism studied; row order is not kept.

Column: Table1.XLSX-target_module_dn_symbol-Unnamed_136
Caption: Click here for additional data file
Genes (2439): AAAS AACS AAGAB AAMP AAR2 AARS1 AATF ABCA6 ABCC3 ABCD1 ABCE1 ABCF1 ABCF3 ABCG4 ABHD10 ABHD11 ABHD5 ABLIM3 ACACA ACADVL ACAP1 ACAT1 ACAT2 ACBD4 ACKR4 ACO2 ACOT11 ACOT9 ACSL1 ACSL4 ACTN1 ACTN3 ACTR1A ACTR1B ACTR6 ACYP1 ADA2 ADAM30 ADAMTS2 ADAMTS6 ADAP2 ADCY6 ADD1 ADGRL3 ADH1B ADH5 ADI1 ADIPOR2 ADO ADORA2B ADPRM ADSL ADSS2 AEBP1 AFF4 AFG3L2 AGBL2 AGBL5 AGFG1 AGK AGPAT4 AGPAT5 AGPS AGTPBP1 AHCYL1 AIF1 AJAP1 AK1 AK2 AK5 AKAP12 AKIRIN1 AKR1B1 AKR1B10 AKR7A2 AKT1 ALAS1 ALDH3A1 ALDH5A1 ALDH6A1 ALDH9A1 ALDOA ALG6 ALOX5 AMDHD2 AMIGO2 AMPD3 AMT AMZ2 ANAPC1 ANAPC15 ANGEL2 ANGPTL2 ANGPTL7 ANK2 ANKMY1 ANKRA2 ANKS1A ANP32A ANP32B ANTKMT ANXA11 ANXA4 ANXA5 ANXA7 AP1AR AP2M1 AP2S1 AP5Z1 APEX2 APH1B APOBR APOL1 APOL2 APOL3 APRT AREL1 ARF1 ARF4 ARFGEF1 ARFGEF2 ARFIP2 ARG2 ARGLU1 ARHGAP12 ARHGAP19 ARHGAP44 ARHGAP5 ARHGDIG ARHGEF15 ARHGEF28 ARHGEF7 ARID5A ARL1 ARL14 ARL4C ARL4D ARL8B ARMC1 ARMC8 ARMCX4 ARMCX6 ARNT2 ARPC1A ARPC3 ARPC4 ARPP19 ARRB2 ARSF ART4 ASAH1 ASF1B ASIC2 ASL ASPM ASTN1 ASXL2 ATAD2 ATF1 ATF6 ATF7IP ATIC ATOSB ATOX1 ATP1A1 ATP1B1 ATP1B3 ATP5F1A ATP5F1E ATP5IF1 ATP5ME ATP5MJ ATP6V0E1 ATP8B2 ATR ATRNL1 ATXN10 ATXN2 ATXN7 AURKA AVL9 AVPR1A B2M B3GALNT1 B3GAT3 B4GALNT1 B4GAT1 B9D1 B9D2 BACH2 BAD BAG1 BAG2 BAG3 BAG4 BAG5 BANF1 BANK1 BARD1 BAZ1A BBLN BBOF1 BCAN BCAS3 BCAT2 BCL10 BCL2L13 BCL7B BCLAF1 BCORL1 BCS1L BDH1 BECN1 BEGAIN BEX4 BICD1 BICD2 BIN1 BIRC2 BIRC5 BLM BLMH BLTP2 BLVRA BMS1 BMX BNIP3L BORA BORCS6 BPHL BRAP BRCA1 BRCC3 BRD9 BRSK2 BSN BST2 BTBD8 BTN3A2 BUB1B BUD23 BUD31 BZW1 BZW2 C10orf88 C10orf95 C11orf24 C19orf53 C1D C1GALT1C1 C1RL C1orf50 C2CD3 C2CD5 C3AR1 C3orf18 C4BPA C5 C5AR1 C8orf33 CA12 CA9 CAB39L CABIN1 CACNA1G CACNA1H CACNA1I CACNB1 CACNG2 CACTIN CALCRL CALM3 CALR CALU CAMK2A CAMK4 CAMSAP2 CANT1 CAP1 CAPN11 CAPZA2 CARD9 CARHSP1 CASC3 CASP3 CASS4 CAV1 CAVIN3 CBFA2T2 CBL CBR4 CBX3 CBX5 CBX7 CBY1 CC2D1A CCDC177 CCDC186 CCDC22 CCDC81 CCDC91 CCL11 CCL21 CCL22 CCNA2 CCNB1IP1 CCNB2 CCNF CCNG1 CCNJL CCNL1 CCR5 CCS CCT4 CCT6A CCT7 CD151 CD160 CD2 CD247 CD248 CD300C CD320 CD37 CD40 CD44 CD48 CD52 CD81 CD84 CD9 CD93 CDC20 CDC23 CDC25A CDC25B CDC27 CDC42 CDC42BPA CDC42BPB CDC42EP1 CDC42EP3 CDC5L CDC6 CDC73 CDCA4 CDCA8 CDH11 CDH13 CDH15 CDH19 CDH2 CDK1 CDK10 CDK19 CDK2AP1 CDK4 CDK7 CDKAL1 CDKN2C CDKN3 CDON CDR2 CDS1 CDT1 CDV3 CEBPB CEBPD CELSR1 CELSR2 CEMIP2 CEND1 CENPA CENPB CENPC CENPF CENPI CENPN CEP162 CEP170 CEP295 CEP350 CEP43 CERK CERS4 CETN2 CETN3 CFAP46 CFAP69 CHAF1B CHCHD2 CHD5 CHEK2 CHERP CHI3L2 CHIC2 CHMP1A CHMP4A CHMP7 CHPF2 CHPT1 CHRD CHRNA10 CHST1 CHSY1 CIAO3 CIRBP CIRSR CIT CIZ1 CKAP5 CKS1B CLASP2 CLBA1 CLCA2 CLDN10 CLDN5 CLDND1 CLEC10A CLEC16A CLEC5A CLINT1 CLK4 CLN5 CLN6 CLPP CLTC CLUL1 CMA1 CMC2 CMPK1 CMTM6 CNBP CNDP2 CNGA1 CNIH4 CNN2 CNNM1 CNNM2 CNNM4 CNOT1 CNOT7 CNPY2 CNTN1 COA1 COA3 COASY COG2 COG4 COG7 COL4A3 COL6A2 COL9A1 COL9A2 COLQ COMMD4 COMMD9 COPA COPB2 COPS7A COPS8 COPZ1 COQ3 COQ4 COQ7 COQ9 COTL1 COX10 COX15 COX17 COX6B1 COX7A2L COX8A CPEB1 CPNE1 CPQ CPSF6 CPTP CRADD CRCP CREB1 CREB5 CRELD1 CRIPT CRK CRLF1 CRMP1 CRTC3 CRY2 CRYBG2 CRYZ CSE1L CSF1R CSNK1G1 CSRP1 CST7 CSTF1 CTF1 CTNNB1 CTNND1 CTR9 CTRL CTSA CTSD CUEDC2 CUL2 CUL5 CX3CL1 CXADR CXCL5 CXCR6 CYB5R2 CYBB CYCS CYP20A1 CYP2D6 CYP2R1 CYP4F3 CYTH4 DACT1 DAGLA DAPK2 DBF4 DBF4B DBR1 DBT DCAF1 DCAF17 DCAF4 DCLK2 DCP1A DCPS DCTN3 DCXR DDA1 DDB2 DDIT3 DDR2 DDX18 DDX23 DDX25 DDX3Y DDX46 DDX47 DDX54 DECR2 DEDD DENND5A DENND6B DERA DEXI DFFA DGKQ DGKZ DHFR DHODH DHRS7 DHRS9 DHX15 DHX35 DHX40 DIAPH2 DICER1 DIMT1 DIP2C DIPK1A DIPK2B DIRAS3 DKK1 DKK3 DLD DLEC1 DLGAP5 DLX5 DNA2 DNAJA1 DNAJB1 DNAJC10 DNAJC16 DNAJC17 DNM1 DNM1L DNPEP DNTTIP2 DOC2A DOCK3 DOCK4 DOCK6 DOK1 DOP1A DPAGT1 DPEP1 DPF1 DPF2 DPH2 DPM1 DPYSL2 DPYSL3 DRAP1 DRC3 DSCC1 DSE DTNB DTX3 DTYMK DUOX1 DUOX2 DUS1L DUS2 DUSP10 DUSP4 DUSP6 DVL2 DYNC1LI2 DYNC2H1 DYNLL1 DYNLRB1 E2F4 EBF2 EBNA1BP2 EBP ECHS1 ECI2 EDAR EDEM2 EDF1 EDN1 EDRF1 EED EEF1A2 EEF1E1 EEIG1 EFCAB11 EFCAB14 EFCC1 EFHC1 EFL1 EFR3B EGLN3 EHBP1 EHD1 EIF1AX EIF2B1 EIF2B5 EIF3B EIF3J EIF3K EIF3M EIF4A1 EIF4B EIF4EBP1 EIF4G1 EIF5 ELAC2 ELF4 ELK1 ELK3 ELK4 ELOA ELOVL1 ELOVL6 ELP1 ELP4 EMC1 EMD EMILIN1 EML2 EML3 EMP3 ENDOD1 ENDOU ENOPH1 ENPP1 ENTR1 EP300 EPB41L3 EPB41L4A EPB41L5 EPHA1 EPHB1 EPHB6 EPN3 ERGIC2 ERH ERI3 ERICH1 ERLIN1 ERP29 ESM1 ESPL1 ESR2 ESRP2 ESRRA ETFB ETFDH ETV6 EVC EVL EWSR1 EXO1 EXOC3 EXOC7 EXOSC7 EXOSC9 EXT1 EXT2 EXTL3 EZH2 EZR F2RL1 FABP5 FADS1 FAM111A FAM149B1 FAM168B FAM169A FAM216A FAM222B FANCG FANCL FASTK FASTKD2 FASTKD4 FAT4 FBL FBLN2 FBN1 FBXL18 FBXO9 FCHSD2 FDFT1 FDXR FGD2 FGF14 FGF9 FGFR2 FHL1 FIBP FJX1 FKBP10 FKBP14 FKBP15 FKBP3 FKBP4 FLG FLNB FLOT2 FLRT1 FLT1 FMNL1 FMOD FNBP1L FNDC3A FOLR2 FOLR3 FOXC2 FOXD2 FOXE1 FOXF2 FOXJ3 FOXN1 FOXO4 FOXRED2 FPR1 FRG1 FRMPD1 FRS2 FRS3 FSCN1 FST FSTL1 FTL FTO FTSJ1 FTSJ3 FUS FUT3 FXR2 FXYD6 FZD6 FZD9 G6PC3 GAA GABRA4 GABRB1 GABRD GADD45A GADD45GIP1 GAGE1 GAK GAL3ST1 GAL3ST4 GALE GALNT10 GALNT6 GALNT7 GAMT GAS6 GATD3 GBX2 GCK GDE1 GDI2 GFPT1 GFUS GGCX GGH GIPC1 GIT2 GJC1 GJC2 GLCE GLRX GLT8D1 GMDS GMPR GMPS GNAS GNB2 GNG12 GNG13 GNG3 GNL3L GNPAT GNPDA1 GNRH1 GOLGA7 GOLGA8H GOLT1B GON4L GPATCH2L GPC4 GPI GPNMB GPR143 GPR153 GPR157 GPR4 GPR65 GPR85 GPS1 GPSM2 GPSM3 GPX1 GRAP GRB7 GRHL2 GRIN1 GRPEL1 GSAP GSE1 GSPT1 GSR GSS GSTA3 GSTA4 GSTM4 GSTP1 GTF2A2 GTPBP2 GTPBP8 GUCY1B1 GYG1 H1-10 H1-2 H2AC25 H2AC6 H2AC8 H2AZ1 H2BC11 H2BC12 H2BC5 HACD2 HADH HAPLN2 HARS2 HAT1 HAUS4 HAUS6 HAX1 HBEGF HBP1 HDAC1 HDAC2 HDAC3 HDDC2 HERC2 HERPUD1 HEY2 HGH1 HHEX HIC2 HIGD1A HJURP HK1 HLA-DQA1 HLCS HLTF HMG20B HMGA2 HMGB2 HMGCR HMGCS1 HMGN2 HMGN4 HMMR HMOX1 HNRNPAB HNRNPC HNRNPD HNRNPH1 HNRNPM HNRNPR HOMER1 HOXA2 HOXB6 HOXC8 HOXD10 HPCA HPR HPSE HR HRK HS1BP3 HSBP1 HSD17B10 HSD17B11 HSD17B2 HSD17B8 HSF2 HSF4 HSP90AA1 HSPA4L HSPB1 HSPB3 HSPBP1 HSPD1 HTATSF1 HUWE1 HYAL1 IARS1 IARS2 ICAM4 ICAM5 ICE2 ICMT ICOSLG IDO1 IER2 IFIT5 IFNAR1 IFRD1 IFT20 IFT25 IFT38 IFT52 IFT70A IGF2R IK IKBKG IKZF3 IL10 IL10RA IL10RB IL11 IL18RAP IL1A IL1RAPL1 IL32 IL36R ILF2 IMP4 IMPDH2 ING3 INHBB INO80B INTS15 INTS9 INVS IPO7 IQGAP2 IQSEC3 IRAK4 IRF2 IRF6 IRF8 ISOC2 IST1 ITFG1 ITGA1 ITGA2 ITGA3 ITGA4 ITGA6 ITGAE ITGB1BP1 ITGB6 ITGB7 ITGBL1 ITM2C ITPKC ITPR3 JADE1 JAK2 JAM3 JARID2 JMJD4 JOSD1 JPH2 JPT1 JTB JUN KALRN KANK2 KANK3 KAT2B KAT5 KAT7 KATNB1 KATNIP KCNA1 KCNAB1 KCNB1 KCND2 KCNG1 KCNH2 KCNH6 KCNJ4 KCNK10 KCNK12 KCNMA1 KCNMB2 KCNQ1 KCNQ2 KCTD12 KCTD17 KCTD9 KDELR1 KDELR2 KDM5C KDR KHDC4 KHDRBS1 KHNYN KIF11 KIF14 KIF15 KIF17 KIF18A KIF1B KIF1C KIF20A KIF20B KIF21B KIF3C KIFBP KIN KIRREL1 KLF7 KLF9 KLHL18 KLHL22 KLHL7 KLK6 KLRF1 KMO KNL1 KNOP1 KNTC1 KPNA4 KPNA5 KPNB1 KRT10 KRT14 KRT18 KRT23 KRT32 KRT37 KRT7 KRT76 KTN1 KXD1 KYAT3 LAGE3 LAMA2 LAMA4 LAMC1 LAMP5 LAP3 LAPTM4A LARP4 LASP1 LATS1 LBR LCOR LCP2 LDAH LDB3 LEPROT LETMD1 LGALS1 LGALS4 LGALS8 LHFPL2 LIG1 LILRB5 LIMD2 LIMK2 LIN37 LIPE LIPG LMF2 LMNB1 LMNB2 LONRF3 LPGAT1 LRIG2 LRP10 LRP12 LRP8 LRPPRC LRRC2 LRRC32 LRRC41 LRRC61 LRRTM4 LSAMP LSG1 LSM12 LSM2 LSM3 LSM4 LSM5 LSS LST1 LTA4H LTBP2 LUC7L2 LUZP2 LY6E LY6H LYPLA1 LYST LZTS1 M6PR MACROD1 MAD2L1 MAD2L1BP MADD MAGED1 MAGED2 MAGEF1 MAK16 MALT1 MANEA MAP2K2 MAP2K3 MAP2K5 MAP2K6 MAP3K3 MAP3K4 MAP3K6 MAP4 MAP4K2 MAPK6 MAPK8 MAPKAP1 MAPKBP1 MAPRE3 MAST1 MAST4 MATN2 MBOAT2 MBOAT7 MBP MBTD1 MBTPS2 MCAM MCF2 MCM10 MCM3 MCM7 MCUR1 MDH2 MECOM MED1 MED25 MED9 MEF2D MELK MEPCE MEST MET METAP1 METTL1 METTL5 MEX3C MEX3D MFAP1 MFAP2 MFAP4 MFHAS1 MGAT2 MGST2 MGST3 MIA3 MICAL2 MIER2 MIF MILR1 MINK1 MIS18A MKI67 MKNK2 MLEC MLST8 MMP1 MMP15 MMP2 MMRN2 MN1 MOB3B MOSPD2 MPC2 MPDU1 MPI MPP2 MPPED1 MPPED2 MPRIP MPZ MPZL1 MPZL2 MRFAP1L1 MRM3 MRPL12 MRPL16 MRPL17 MRPL19 MRPL20 MRPL22 MRPL23 MRPL33 MRPL34 MRPL39 MRPL42 MRPL58 MRPS12 MRPS16 MRPS2 MRPS22 MRPS27 MRPS31 MRPS33 MRPS34 MRPS35 MRPS7 MRTO4 MS4A2 MSH6 MSL1 MSRB2 MT1M MT1X MTDH MTERF3 MTF1 MTF2 MTHFD1 MTRR MTSS1 MTUS1 MVB12B MVP MXD3 MXRA5 MYBL2 MYBPC1 MYCBP MYH11 MYH9 MYL12B MYO5A MYO6 MYO7A MYOT MZB1 N4BP1 N4BP2L1 N4BP2L2 NAA35 NAA50 NACAD NACC2 NAGLU NAGPA NALF1 NAMPT NARF NAV3 NAXD NBL1 NBN NCAPD2 NCAPG NCAPG2 NCBP1 NCF2 NCK1 NCKAP1L NCR3 NCSTN NDC1 NDNF NDUFA8 NDUFAB1 NDUFB11 NDUFB3 NDUFS7 NEB NECTIN1 NEDD4 NEDD4L NEIL3 NEMF NEMP1 NET1 NEUROD2 NF1 NF2 NFATC3 NFATC4 NFE2L2 NFIC NFKB1 NFKBIA NHERF2 NHLH2 NHLRC2 NIF3L1 NIN NINJ1 NIPA2 NIPAL3 NIPBL NIPSNAP1 NIPSNAP2 NIT2 NLE1 NME4 NMI NMNAT2 NNT NOAZFP NOC3L NOC4L NOCT NOL12 NOL6 NOLC1 NOP16 NOP56 NOTCH2 NPC2 NPEPL1 NPM1 NPRL2 NPTX1 NQO1 NR0B2 NR2F2 NR3C2 NR4A3 NR5A2 NR6A1 NRAS NRDC NRIP1 NRXN1 NSA2 NSD2 NSL1 NSUN3 NSUN5 NT5DC2 NT5E NTSR2 NUCB2 NUCKS1 NUDCD3 NUDT11 NUDT9 NUP205 NUP62 NUP85 NUP93 NVL NXF3 NXPH3 OARD1 OAZ2 OCEL1 OCRL ODF2 OLFML2A OLFML2B OMD OMG OR10H3 OR12D3 ORC2 OSBP2 OSBPL2 OSER1 OSGIN1 OSMR OTUD4 OVOL1 OXR1 OXSM P2RX7 P3H2 P3H3 PADI2 PAFAH1B3 PAICS PAK4 PALS1 PAPOLG PARD3 PARG PARK7 PARM1 PARP1 PARP12 PARP2 PARP6 PARVB PATJ PAXIP1 PBK PBX3 PCBD1 PCBP1 PCBP4 PCDH1 PCDHB6 PCDHGA3 PCGF2 PCLAF PCMT1 PCNA PCSK7 PCYOX1L PCYT1A PDCD1LG2 PDCD5 PDCL PDE1B PDE3B PDE4B PDE6B PDE6D PDE7B PDGFD PDGFRB PDGFRL PDHB PDHX PDPK1 PDS5A PDYN PEA15 PEBP1 PEG10 PEG3 PELI1 PEMT PER2 PEX5 PEX5L PEX6 PFAS PFDN1 PFDN6 PFKFB4 PFKL PFKP PFN1 PGAP2 PGAP6 PGLS PGLYRP4 PGM3 PGPEP1 PGRMC1 PHACTR4 PHB1 PHB2 PHC3 PHF24 PHF3 PHGDH PHYH PI4K2A PI4KA PICALM PIGA PIGH PIGV PIK3C2A PIK3CA PIK3CG PIK3R4 PIN1 PIP5K1C PITPNA PITPNB PITRM1 PKD1 PKM PKMYT1 PLA2G15 PLA2G4A PLA2G7 PLA2R1 PLAT PLAUR PLEKHB1 PLEKHF2 PLEKHG6 PLEKHM2 PLEKHO1 PLK1 PLK2 PLLP PLOD3 PLVAP PMEPA1 PMF1 PML PMPCB PMS1 PNN PNO1 PNP POFUT1 POLD1 POLD2 POLD4 POLL POLQ POLR1D POLR2A POLR2D POLR2I POLR3D PON3 POP4 POP5 POU3F1 PPA2 PPARA PPFIA2 PPIA PPIE PPIH PPIL2 PPM1G PPP1CA PPP1CB PPP1R10 PPP1R11 PPP1R12A PPP1R12B PPP1R13L PPP1R14B PPP1R17 PPP1R2 PPP1R37 PPP1R3C PPP1R8 PPP2R1B PPP2R2A PPP2R3A PPP2R3B PPP2R3C PPP2R5E PPP3CB PPP3CC PPP4R1 PPP4R3A PPP6R1 PPP6R3 PPRC1 PPT1 PPWD1 PRAF2 PRAMEF10 PRC1 PRCP PRDX3 PRIM1 PRIM2 PRKACA PRKAG2 PRKD1 PRKD3 PRKDC PRKG1 PRMT1 PRMT3 PRMT5 PRPF18 PRPF19 PRPF39 PRPF4 PRPS1 PRPS2 PRRX1 PRSS16 PRSS23 PRSS3 PRSS53 PRUNE2 PSAP PSKH1 PSMA4 PSMA7 PSMB1 PSMB3 PSMB5 PSMC3IP PSMD14 PSMD3 PSMD4 PSMD9 PSME1 PSME2 PSMG1 PSMG2 PSORS1C2 PSRC1 PTBP1 PTBP3 PTCD3 PTGDR PTGER3 PTGER4 PTGES3 PTK2 PTK2B PTK7 PTP4A2 PTP4A3 PTPN11 PTPN12 PTPN22 PTPRC PTPRCAP PTPRE PTPRF PTPRK PTPRN2 PTPRT PTPRU PTTG1 PUF60 PUS1 PVR PXMP4 PXN PYCARD PYCR1 PYCR3 PYGB PYROXD1 QKI QTMAN R3HCC1 RAB17 RAB20 RAB21 RAB40B RAB5B RAB5C RAB5IF RABAC1 RABIF RACK1 RAD21 RAD51AP1 RAD54B RAD54L RAD54L2 RAD9A RAE1 RAI2 RALY RALYL RAN RANBP17 RANBP2 RANGAP1 RAP1B RAP1GAP RAP1GDS1 RAPGEF2 RAPGEF3 RARA RASA1 RASGRP2 RASL10A RBBP7 RBBP8 RBKS RBL1 RBM14 RBM15B RBM19 RBM28 RBM34 RBM42 RBM6 RBMX RC3H2 RCAN3 RCBTB2 RCC1 RCHY1 RDH11 REEP2 REEP4 REEP5 RERE RETREG3 RETSAT REX1BD REXO4 RFC2 RFC3 RFC5 RFNG RFTN1 RFX2 RFX3 RGCC RGS14 RGS6 RHBDF1 RHBDF2 RHEB RHOBTB3 RHOT2 RIDA RIMS1 RIMS3 RIT2 RITA1 RLF RLIG1 RLN2 RMDN1 RMND5B RNF123 RNF125 RNF138 RNF170 RNMT RNPEPL1 RNPS1 RO60 ROBO3 RPA1 RPA3 RPAP3 RPE RPGR RPGRIP1L RPIA RPL11 RPL12 RPL13 RPL14 RPL19 RPL22 RPL23A RPL30 RPL31 RPL34 RPL35 RPL36 RPL36AL RPL37 RPL4 RPL41 RPL6 RPL7A RPLP0 RPLP1 RPN1 RPP30 RPP38 RPP40 RPRD2 RPRM RPS12 RPS13 RPS14 RPS15A RPS19 RPS23 RPS27A RPS27L RPS29 RPS3A RPS4X RPS4Y1 RPS6 RPS6KA1 RPS7 RPS8 RPUSD2 RRAGB RRAGC RRAS RRM1 RRM2 RRP15 RSAD1 RSBN1 RSL24D1 RSRP1 RTL8C RTN3 RTRAF RUFY1 RUSC1 RUSC2 RUVBL1 RWDD1 RWDD2B RXRB RXRG RXYLT1 S100A10 S100A11 S100A13 S100A4 S100A5 S1PR1 SACM1L SACS SAE1 SAMD4B SAP30BP SARAF SAV1 SBSPON SCAMP5 SCAND1 SCAP SCARF1 SCCPDH SCG5 SCGB1D2 SCLY SCML1 SCN1B SCN4A SCN7A SCNN1D SCRN1 SCRN3 SDC1 SDF4 SDHB SDHC SEC11A SEC13 SEC23A SEC31B SEC61A1 SECTM1 SEH1L SEMA3C SEMA4G SEMA6B SENP3 SEPHS1 SERBP1 SERF2 SERPINB13 SERPINB5 SERPINB6 SERPINB7 SERPINB8 SERPINE2 SERPINI1 SERTAD2 SETD3 SETD5 SF3A1 SF3A3 SF3B4 SFXN1 SGCB SGCD SGK1 SGPL1 SH2D3A SH3BP2 SH3TC2 SH3YL1 SHCBP1 SHLD2 SHOC2 SIAH2 SIGLEC8 SIGMAR1 SIK3 SIRPA SIRT5 SIT1 SIVA1 SKA1 SKAP1 SKIC2 SKIC8 SLC12A5 SLC14A2 SLC17A5 SLC19A1 SLC22A5 SLC25A1 SLC25A17 SLC25A3 SLC25A46 SLC25A6 SLC26A6 SLC29A1 SLC2A4RG SLC2A6 SLC30A9 SLC34A2 SLC35B1 SLC38A10 SLC38A2 SLC38A7 SLC39A14 SLC3A2 SLC43A1 SLC44A4 SLC4A2 SLC4A4 SLC4A7 SLC52A1 SLC61A1 SLC68A1 SLC7A10 SLC7A6 SLC7A8 SLC8A1 SLC8A2 SLC9A2 SLC9A7 SLCO2A1 SLIRP SLITRK2 SLITRK3 SLTM SMARCA5 SMARCB1 SMARCC1 SMARCD2 SMARCE1 SMC1A SMC3 SMC4 SMC6 SMG1 SMG7 SMIM7 SMNDC1 SMO SMPD2 SMPD3 SMS SMUG1 SNAI2 SNAPC1 SNCB SNF8 SNRK SNRNP25 SNRNP35 SNRNP40 SNRNP70 SNRPA SNRPB SNRPD1 SNRPD3 SNRPF SNRPN SNUPN SNX17 SNX27 SNX6 SOD1 SOD2 SORT1 SOSTDC1 SOX13 SOX18 SP140 SP140L SPA17 SPAG5 SPAG7 SPATA20 SPATA7 SPC25 SPCS1 SPDL1 SPG21 SPOCK3 SPON2 SPOUT1 SPR SPRED2 SPSB1 SPSB3 SPTB SPTBN2 SPTBN5 SQSTM1 SRD5A1 SREBF2 SRM SRP72 SRP9 SRPK1 SRPRB SRPX SRRM1 SRSF3 SRSF4 SSB SSNA1 SSPN SSR1 SSX7 ST14 ST18 ST3GAL2 ST8SIA3 STAG3 STAM STAMBP STEEP1 STK17A STK24 STK25 STK39 STMN1 STN1 STOML2 STON1 STRADA STRN3 STS STUB1 STX4 STX7 STYK1 SUCLG1 SUCLG2 SULT1A2 SUMO3 SUN1 SUPT16H SUPT4H1 SUPV3L1 SUV39H1 SYMPK SYNCRIP SYP SYPL1 SZRD1 TACC3 TADA3 TAF10 TAF11 TAGLN3 TALDO1 TANC2 TANK TAOK2 TARBP2 TARS1 TAS2R16 TASL TATDN2 TBC1D5 TBC1D8B TBCD TBCE TBR1 TBX5 TBX6 TCAF1 TCEA2 TCEAL4 TCERG1 TCF3 TCF7 TDG TDP1 TDP2 TDRD7 TEF TEFM TEKT2 TENT4A TEP1 TERF2IP TEX10 TEX264 TFAM TFB2M TFG TGFB2 TGFB3 TGS1 THAP11 THG1L THNSL1 THOP1 THSD7A THTPA THY1 TIA1 TIAL1 TIMELESS TIMM13 TIMP3 TIMP4 TLK2 TLN2 TLR3 TLR7 TM4SF5 TM6SF1 TM9SF2 TM9SF3 TMBIM1 TMBIM4 TMBIM6 TMCO1 TMED10 TMEFF1 TMEM100 TMEM106C TMEM109 TMEM147 TMEM151B TMEM158 TMEM164 TMEM165 TMEM176A TMEM187 TMEM214 TMEM231 TMEM258 TMEM260 TMEM39B TMEM40 TMEM53 TMEM63A TMEM87A TMEM8B TMEM97 TMEM9B TMPO TMSB10 TMUB2 TMX1 TNFAIP2 TNFRSF1B TNFSF14 TNFSF15 TNIP1 TNN TNNI3 TNNI3K TNPO1 TNS3 TNS4 TOB1 TOLLIP TOMM22 TOMM34 TOMM70 TOP2A TOPBP1 TOR1A TP53BP1 TP73 TPGS2 TPI1 TPM2 TPRA1 TPRKB TPST2 TPX2 TRABD TRAF1 TRAF5 TRANK1 TRAPPC11 TRAPPC3 TREX2 TRIM23 TRIM26 TRIM29 TRIM3 TRIM31 TRIM46 TRIP10 TRIP13 TRIT1 TRMT11 TRMT112 TRMT2A TROAP TRPC4 TRPM2 TRPV4 TRRAP TSC22D1 TSC22D2 TSKS TSLIG3A TSPAN2 TSPAN3 TSPAN4 TSPAN6 TSPO TTC1 TTC22 TTK TTLL4 TTLL5 TTLL7 TUBA1A TUBA1B TUBB TUBB3 TUBB6 TUBG1 TUBGCP3 TUFM TUSC3 TXLNA TXN TXNRD1 TYK2 TYMS U2AF2 U2SURP UBE2C UBE2E1 UBE2G1 UBE2S UBE2V2 UBE2W UBP1 UBR2 UBTD1 UBXN1 UCK2 UFM1 ULK2 UMPS UNC119 UNC5B UNG UQCRB USP1 USP14 USP19 USP2 USP22 USP6NL USP7 UTP11 UTP14A UTP20 UTP3 UVRAG VAMP1 VAPA VAPB VAT1 VCAN VCP VDAC2 VEGFA VEGFD VGLL4 VHL VIL1 VNN1 VOPP1 VPS13C VPS16 VPS26C VPS35 VPS37C VPS4A VPS8 VRK2 VSIG4 VSTM4 WARS2 WASHC3 WASHC4 WBP1L WBP2 WBP4 WDR1 WDR12 WDR13 WDR18 WHRN WNT5A WNT5B WNT6 WNT7A XBP1 XKR8 XPC XPNPEP1 XPNPEP3 XPO1 XPOT XRCC5 XRCC6 XYLT2 YARS2 YBX1 YBX3 YEATS2 YIF1A YIPF3 YIPF6 YOD1 YRDC YTHDF2 YWHAE YWHAH YWHAZ ZBTB1 ZBTB11 ZBTB22 ZBTB40 ZC2HC1C ZC3H12A ZC3H14 ZC3H3 ZC3H4 ZC3HAV1 ZCCHC14 ZCWPW1 ZDHHC17 ZDHHC18 ZDHHC24 ZFAND1 ZFAND6 ZFHX2 ZFHX4 ZFR2 ZFYVE26 ZFYVE9 ZHX2 ZKSCAN4 ZKSCAN5 ZMAT4 ZMIZ2 ZMPSTE24 ZMYM4 ZMYM5 ZNF10 ZNF117 ZNF154 ZNF184 ZNF195 ZNF197 ZNF202 ZNF207 ZNF219 ZNF222 ZNF254 ZNF267 ZNF280B ZNF281 ZNF282 ZNF302 ZNF334 ZNF350 ZNF395 ZNF423 ZNF428 ZNF440 ZNF467 ZNF468 ZNF484 ZNF516 ZNF529 ZNF557 ZNF589 ZNF606 ZNF623 ZNF669 ZNF675 ZNF692 ZNF696 ZNF710 ZNF76 ZNF768 ZNF783 ZNF79 ZNHIT1 ZNRD2 ZPR1 ZSWIM1 ZWILCH ZWINT ZZZ3
